Gene lists read by software from the paper's tables and supplementary files (Rummagene). Names were converted to human gene symbols, whatever the organism studied; row order is not kept.

Genes (9): ACTB, CCDC88A, CCDC88C, GAPDH, MACC1, NUCB1, NUCB2, PTPRC, S100A4
Column: srep22112-s1.doc-1-Supplementary_Table_S2_qPCR_probes
Caption: Supplementary Information

Genes (6): CCDC88A, CCDC88C, MACC1, NUCB1, NUCB2, S100A4
Column: srep22112.nxml--Gene; srep22112.nxml--Unnamed_0
Caption: each independent marker, as previously shown31. All GEFs showed significant prognostic value for PFS (**Table 3**)  Kaplan-Meier survival analysis for individual CTC markersMarker levels*CCDC88AHighCCDC88CCCDC88CflNUCB1NUCB2MACC1S100A4

Paper: PMC4768264
